Source: Rummagene, which extracts columns of genes from supplementary tables. Genes are given as human symbols even where the study used another organism, and not in the table's order.

Genes (14): FZD10, FZD6, PTK2B, FZD4, SMO, ROR1, FZD7, ROR2, RYK, FZD8, FZD1, MCAM, FZD3, FZD5
Column: iovs-66-2-64_s001.pdf-2-Target

Paper: PMC11875028
